Paper: PMC8904746
Gene lists read by software from the paper's tables and supplementary files (Rummagene). Names were converted to human gene symbols, whatever the organism studied; row order is not kept.

Column: Table_1.docx-0-Query
Caption: obtained 200 genes that positively correlated with AC068228.1 expression in the TCGA-LUAD cohort ( **Supplementary Table 1**)  Click here for additional data file
Genes (194): ACTG1 ADGRF4 ADGRG3 AGO2 AHNAK2 ANGPTL4 ANLN ARHGEF4 ARPC1B AVEN B3GNT3 B4GALT1 BAG3 BCL3 BCL9L BZW1 C11orf24 C11orf86 C19orf33 C1QTNF6 C8orf76 CARD14 CCND1 CD109 CDA CDH3 CEACAM19 CEBPB CEP55 CFL1 CHST15 CLCF1 CLIP1 COL11A1 COL1A1 COXFA4L3 CTBP2 CYP24A1 DERL1 DNAAF5 DPP9 DSG2 DUSP4 ENTPD7 EPHB4 ERO1A ERRFI1 F3 FADD FBXO32 FHL2 FOSL1 FOSL2 FURIN FUT3 GALNT2 GALNT4 GAPDH GJB2 GJB3 GNA15 GNPNAT1 GOLM1 GORASP2 GPRC5A GREM1 HAL HDGF HHIPL2 HMGA1 HROB IER3 IER5 IER5L IL31RA ITGA3 ITGB1 ITGB4 ITPKA JPT1 JUP KCMF1 KRT16 KRT18 KRT19 KRT6A KRT6B KRT6C KRT7 KRT80 LAMB3 LAMC2 LDHA LOXL2 LPGAT1 LRFN4 LRRC59 LTBR LY6D MDFI MFSD12 MISP MLKL MOCOS MRPL15 MRPL19 MUC16 MUC4 MYEOV MYO1E NAMPT NECTIN2 NIBAN2 NOTCH3 NRBP1 OAS1 OAS3 OPN3 OSMR P2RY6 P3H4 PABPC1 PACS1 PAEP PFKP PHLDA2 PITPNC1 PITX1 PKP3 PLAUR PLEC PLIN3 PLPP4 PMEPA1 PPM1G PPP1R14B PTGES PTK6 PYCR1 RAB10 RAB27B RAET1E RGS20 RHBDL2 RHOF RHOV RIPK2 S100A10 S100A11 S100A16 S100P SACK1H SAPCD2 SBNO2 SEMA4B SERPINB1 SH2D3A SHC1 SLC16A3 SLC27A4 SLC2A1 SLC39A1 SLC52A2 SLC6A14 SLC7A5 SLC8B1 SPDEF SPHK1 SPINT1 SRD5A3 SSH3 STEAP1 STK24 STRIP2 SULT2B1 SURF4 TK1 TMEM214 TMSB10 TNFRSF10B TNFRSF1A TNFRSF21 TNS4 TPM3 TRIM47 TRIP10 TUBA1C TUBA4A TUBB3 UHRF1 USB1 VDAC2 YWHAG YWHAZ
